Paper: PMC12957526 (part 1 of 2)
Gene lists read by software from the paper's tables and supplementary files (Rummagene). Names were converted to human gene symbols, whatever the organism studied; row order is not kept.

Column: 42003_2026_9615_MOESM4_ESM.xlsx-Figure_3A-source_data_Figure_3A_Difference_of_T_cell_gene_expression_between_GDM_group_and_NP_group
Genes (856): CASP2, SNAPC3, FOXO1, PRKN, ARL4C, ABL1, HERPUD1, DOCK11, TUBA1A, TAOK1, PDXK, UBE2E2, ATG4C, RAB24, PPIB, TRPS1, ALG6, NUP188, STXBP5, RPS21, YIF1A, RELB, NELL2, SPSB2, GPATCH4, ECE1, ATG2A, XYLT1, ZNF331, YRDC, PRF1, REL, MRTFB, HERC3, OSBPL7, RAP2C, ANXA1, TBC1D4, LDLRAD4, GSTP1, GIMAP6, PEX39, CCDC124, AGTRAP, SMAD7, SLC10A7, VWA8, NLK, HAGHL, SMDT1, C11orf21, PBX4, ZNF101, DNAJC16, NIPAL3, RUNX2, ANKRD36B, FOSL2, TP53I13, PVRIG, FAM76B, MSI2, USB1, S1PR4, BAIAP2L1, RPL38, CMSS1, ATRN, TIPARP, XKR6, CITED2, KRT10, CEPT1, PBX3, PABPN1, SLC2A3, TRIAP1, C12orf43, ITGB3BP, PRAG1, NPAT, PRKCA, TMEM120A, CAMK1D, UBE2Q1, RUNX3, TMEM131L, ZNF683, SIPA1, PLCL2, CC2D1A, DENND5A, CSNK1G2, ELMO1, ARID2, SNRNP25, NKG7, AMMECR1, PANK3, CTSH, PASK, PGAP6, COMMD2, GZMH, TMEM204, SLC30A7, BCL11B, SSBP4, METTL15, PACSIN2, TMEM168, RETREG1, SLC25A20, TTC39B, H4C3, MAP4K4, TAB2, MED10, TNFAIP8, ERC1, PDE4DIP, GET4, TRABD2A, ITPRIP, TOX, NCBP2AS2, TRAPPC2L, ZEB1, PATJ, FTL, TMEM63A, TMEM259, BAX, SAP30, ZFAND2A, ABCD2, PNRC1, ID3, ZNF827, ZNHIT6, LOC102724594, RPL27A, MAGEH1, FLYWCH2, TMEM65, GBP5, TOX4, SFMBT2, RPL13A, CREM, LCLAT1, HINT2, ARHGEF3, ZFAND2B, RNF145, HEBP2, HPGD, LYSMD3, ALG12, CRY1, DUSP1, HLA-DMA, RPL21, FOXJ3, ANAPC1, RNF125, SLC75A1, EIF5A, STX10, GALNT7, ZBTB20, ZFP36, AFF3, PTER, PMAIP1, TCEA3, RAB3GAP1, MYADM, RPL41, PCSK5, TMEM60, RPS27, ENOX2, SPTBN1, ACAA2, TGFB1, LAIR2, TTC16, COMMD10, HDAC10, IFITM3, ZSWIM6, FMN1, TTC38, FHIT, CHM, ARPC4, BACH2, TXK, LGALS3, ZCCHC7, TPK1, PDE4D, FCGR3A, DTX3, RASSF2, ZNF326, CSNK1E, HMBOX1, IFRD1, PCIF1, UBE3D, RUNX1, CISH, GIMAP5, SSBP2, ADARB1, GATAD2B, LAP3, PRIM2, SUSD6, TBL1X, TMUB2, PPIL4, ITGAE, DGKQ, ALMS1, DISC1, UAP1, TMEM245, SPON2, FOS, BCAS2, NMUR1, HSH2D, DCTN3, EEIG1, ZMIZ1, SMIM19, GNAQ, STYX, PRKAG2, NSUN6, HLA-DRB5, MGAT5, POLR3K, FTO, PRXL2C, NME1, SMYD3, ZBTB16, KLRB1, THEMIS, RANBP3, RNF144A, HOPX, INPP4B, ZNF609, MID1IP1, TEX14, CALM1, NUAK2, MORC2, ARL6IP1, CTPS1, MLLT3, ANKH, FAM89B, CCDC7, ARL17A, U2AF1L4, NT5E, UST, SYNGR1, SCAND1, SUSD3, MRPL23, HOOK2, TAFA1, IL6R, DOCK9, AHR, HERC5, METRNL, INTS4, ACTN1, USP53, KANSL1, ZNF141, GIMAP7, ETFDH, GNLY, CLASP1, GRAP, TENT5C, DRC8, NAGK, ATP11A, HSPA1A, GDE1, AGPAT4, ADGRG1, EPG5, ABCB1, PTGDS, AKT1, SMAD3, DYNLL2, YPEL5, VPS37B, CSRNP1, RBM3, HDDC2, EFHD2, WDR7, NOTCH2NLC, LITAF, CHST12, ZNF445, RAD51B, GIMAP4, PDE7A, FAM177A1, HIVEP2, SIRT2, BORCS7, ATP8B2, ARL17B, NRGN, FBXL4, TLK2, S1PR1, MTFP1, IRAK1, RNF139, ERN1, HDAC4, CHIC1, MED13L, SHISAL2A, FBRSL1, CRELD2, RASGRF2, POLRMT, ZFTRAF1, RBBP6, TOM1L2, DYRK1A, HS3ST3B1, UBR3, IDS, CD200R1, ZNF780B, TRMT11, CNNM2, FAM117B, ZRANB3, TENT4A, BTG1, RPS29, SAT1, CHCHD1, DUSP2, LDAF1, KANSL1L, ZNF10, HLA-DPA1, SNTB1, MATK, HMGCS1, ZHX2, WDR44, RAB43, LDAH, PTMS, TAPBPL, MTMR1, IPO7, ECD, UBN1, METTL25, BTG3, ARL4A, SDF2L1, CPT1A, ASXL2, FOSB, BBS9, MBNL1, ADORA2A, AIDA, RIPOR2, CAMK4, KCNQ1, SOCS1, CXCR4, ALKBH6, RNF157, JUN, WARS1, ULK3, EXOSC6, LEF1, TIFA, GZMM, KXD1, MRTFA, NPIPB5, ZNF654, ZNF33B, IL6ST, RPL36A, TRAT1, AP1S1, POC5, RFFL, MYC, C1GALT1C1, ZFPM1, TP53RK, GLIPR2, TIPE2, GPR155, PAG1, MAML2, EXOC6B, THOC3, AFG2A, ST3GAL3, DOCK10, NOTCH2, SPSB3, CAMKMT, RPL31, MTM1, TMEM175, SLC4A10, CD4, PKIA, LPAR6, CEBPD, NAPRT, JUNB, CEP170, MT-ND6, DYNLT1, TESC, OOEP, AHCTF1, POLM, LARP4B, TRERF1, FAAH2, NSF, KLRG1, SERTAD1, PLCL1, CAPN15, PIK3AP1, FAM13A, RHBDD1, DGKH, UBE2J1, NCR3, ANK3, RPL4, CYCS, MAP4K3, FBXO6, TBCK, GABARAPL1, ZFP36L2, PIK3CB, HS2ST1, FBXL6, SLC12A6, NUTF2, OSBPL5, NFKBIB, UBE2S, AMBRA1, NR3C2, TOMM40, TMEM161A, HAUS2, IDI1, HLA-DRA, DENND1A, BRD7, CSRP1, IL18RAP, MED30, LYAR, DPP4, EID1, SERINC5, RHOC, PTGDR, UXS1, KLF9, AUP1, CDYL, STAT3, XTBD1, FOXP1, CEMIP2, NOL4L, IMMP2L, HLA-G, STAMBPL1, RTP4, KMT2D, SIRAL2, JUND, SLC27A3, APP, TMEM167B, CORO7, PIK3CD, PZP, COL6A2, TUBGCP3, EMD, SRGN, RIOK3, TRIOBP, ALYREF, NCOA3, RASA1, MAPRE2, CRADD, POLR1F, TTC32, AK5, TRAPPC9, DDIT4, ST6GAL1, MPST, CD69, PLAAT3, PTPRM, LRCH1, DNASE1, SCFD2, GZMB, SERGEF, MT-ND3, FGFBP2, ZNF506, A2M, GLTP, SUPT3H, GCHFR, DMAC2L, CDKAL1, GOLPH3L, FADD, CEP85L, PCNX2, RABGGTA, NHEJ1, NR1D2, ARF6, MEGF9, SLC39A11, PDK1, SOCS3, TCF20, RALGAPA2, CCR7, FHL3, KLHL6, CD244, CYP51A1, OLFM2, ZNF407, FCRL6, MRPL10, CMTR2, UBC, RREB1, SKI, SLC26A3, RPL22L1, SHFL, FAM120B, CERS6, TSC22D1, VPS45, HBB, TESPA1, TOMM22, TTC9, SNRPA, ANKRD44, NT5C, PRH1, SYAP1, BHLHE40, HLA-DQA1, TBL1XR1, WWOX, WWP1, EXOSC3, FUT8, CHLSN, DCAF6, SH2D2A, ERCC1, MTFR1, ZMYM4, GAMT, STARD7, NADK, EXT1, TMEM218, RGS9, TXN2, CHKB, FIRRM, FLNB, PWP1, ATP11C, COQ10B, PRDM1, SVIL, KANTR, KLRC1, PPARD, PGGHG, UMAD1, CCL4, PPBP, PCED1B, ITPKB, C2CD5, THAP5, NEK7, CEBPB, MAD2L2, RBFOX2, DIP2B, TNFAIP3, SLX4IP, MAN1C1, GRAP2, GLIPR1, IFI44L, ATP10A, TYROBP, TFEB, BACH1, RPUSD1, APOLD1, HNRNPDL, YME1L1, CSTF3, RPS10, RIC8B, THADA, ABHD17A, RELL2, MIF4GD, ARHGAP15, CCSER2, ADAP1, GIMAP8, R3HDM2, CXorf38, IL18R1, ATXN7L1, HERPUD2, INSIG1, AHCYL2, CD99, PEBP1, MAST4, ITK, HNRNPA0, SLC16A7, MTMR3, RUSC1, SGMS1, RAB29, MAL, IGF1R, NBPF12, RERE, HLA-DPB1, HEATR5B, NPC1, KCNQ5, ARF5, CCL5, RAPGEF6, EMSY, TMEM14A, BCL2, MPZL3, SUCLG2, BTG2, PPP1R15A, ARHGEF18, CCDC159, STRN3, NBPF15, ITPR1, RPS20, FTH1, RPL37, DDA1, PAXX, FARS2, RINL, MRPL50, BEX3, PLPP1, SDR39U1, ANKRD17, FAM168A, CSGALNACT1, F2R, NCOA2, IPCEF1, SENP7, NUDT2, SH3GLB2, KDM3A, VAMP2, NOG, SMAGP, SIAH2, MTAP, CD160, PER1, MSH2, KLF3, ULK4, SLC35F1, KIR3DL2, PRKCQ, PIP5K1A, RAD23A, LAIR1, ACVR1, FAM241A, MDFIC, TFCP2, BTRC, ITGA6, CHMP7, GAREM1, JOSD1, BICD1, ZDHHC21, DIPK1A, MPP7, TUG1, LRRN3, TOR2A, PACS1, ABTB3, SLCO3A1, CIRBP, UBASH3B, ARK2N, MAP3K8, CNOT6, TSPYL2, CCL4L2, ADHFE1, BAD, DHRS4L2, HSPA5, DOCK2, MYBL1, SESN3, ODC1, NAGLU, FOCAD, RPE, CYB561, POU2F1, NAMPT, TRAK2, H3-3B, KLF6, CLYBL, LYZ, STRAP, CCNT1, FBXW5, NSG1, PNN, SELENOK, MBTD1, SYNE3, L3MBTL3, RPL37A, MRPL17, TSHZ2, DUSP5, NR4A2, H2AJ, CDK6, POLR2J3, CTSW, STARD3NL, CST7, MMP24OS, GUK1, TTN, HERC4, BORCS8, PRSS23, EPC2, YES1, VPS13B, KLRC3, SLC15A4, MTSS1, RNASEH1, MAP3K1, KLF7, RHOT2, DGKA, ARL15, MAPK1IP1L, APMAP, WDR70, USP36, TSEN54, HIVEP1, ACADVL, TCIRG1, PTS, LAG3, SLC25A36, ZNG1E, RASSF3, MVD, KLRD1, DPH3, TSC22D3, TIAM1, GARRE1, UTS2, RFX3, LTBP4, SYTL3, DNAJB1, NFKBIA, LRRC8D, PNO1, RFX7, SBDS

Column: 42003_2026_9615_MOESM4_ESM.xlsx-Supplementary_Figure_8B-source_data_Supplementary_Figure_8B_Difference_of_CD8_T_cell_gene_expression_between_GDM_group_and_NP_group
Genes (297): PPP2R2D, ARPC4, BRD7, RUNX3, SRGN, SAT1, FTL, CRCP, CNN2, RPL31, RPL36A, RUNX2, HOPX, NCR3, STX10, RPS10, CCR7, SLC71A1, MAML2, MMP24OS, CCL5, HERPUD2, CHCHD1, GOLGA8B, AGTRAP, PHACTR2, ASXL2, MT-ND3, EVI2A, CD226, POLR2J3, RPL37A, DDA1, PEBP1, MTFP1, CCNT1, FAM89B, CAMKMT, TYROBP, SIAH2, ZNF407, CHLSN, TSC22D3, CXCR3, PHF1, NR1D2, ZFPM1, ILF3, CPQ, HLA-C, HSH2D, SNRPA, STARD7, RPS27, NECAP1, SDR39U1, NPC1, UBE2S, ZFP36L2, G3BP2, ZNF331, HNRNPDL, ARL4C, ACADVL, THADA, MYADM, SUSD3, LEF1, AGPAT4, BBS9, RNF139, COQ10B, RPL41, RPS21, HERPUD1, LITAF, SLAMF6, ABCB1, CTSW, ULK3, CSNK1G2, MVD, RINL, TP53I13, MAPK1IP1L, RBFOX2, GIMAP6, MED10, ORMDL3, S100A8, CHKB, PER1, RBBP6, IFITM3, DNAJB1, COPS8, HOOK2, JUND, CORO7, PZP, FAM177A1, MYC, SYNGR1, MRPL10, SYAP1, SBDS, RPL22L1, TRAPPC2L, TSPYL2, ZNF326, TRABD, CREM, PCIF1, FTH1, CITED2, BTG1, LTBP4, MAPRE2, DYNLT1, ZNF683, CCNH, GIMAP2, RLF, C11orf21, SLC15A4, NSF, GIMAP5, ECD, ARHGEF3, YES1, FBXO33, BACH2, NFKBIB, TBL1XR1, RNF125, JUNB, H3-3B, CXCR4, GIMAP7, SUPT3H, RPS29, TMEM259, RHOT2, SLC2A3, BCAS2, HLA-DMA, ZFP36, RPL38, COMMD2, KLRB1, ALYREF, RPL13A, CCNL1, TNFAIP3, PPIB, HEBP2, CX3CR1, PIK3AP1, TSN, CD69, CEMIP2, METRNL, PRKCA, U2AF1L4, TMEM204, A2M, COL6A2, NPAT, HLA-DRA, ERN1, AKT1, TUBA1A, RBM3, DDIT4, TAPBPL, PRDM1, TCIRG1, PPP1R15A, EXOSC6, TOMM40, MBNL1, ZNF609, HDDC2, IDI1, HIVEP2, NOP56, SHFL, PIK3R1, GLTP, DYNLL1, NELL2, UBC, HSPA5, RPL37, CSRP1, ACAA2, SNTB1, FOSB, THOC3, S1PR1, YPEL5, PGAP6, TTC39B, SPTBN1, PPP1R16B, REL, NFKBIZ, PDE4D, SLC25A36, CRY1, LAIR1, SYTL3, PLAAT3, FOS, CEBPB, EMD, DNAJC2, TBCK, CCL4L2, TXNDC17, HLA-DPA1, AFF4, RPL27A, GRK2, USP36, JUN, TNFAIP8, TAB2, TESPA1, KLF3, ERC1, NR4A2, LYZ, YME1L1, GRAP2, ITK, MED30, PTS, CISH, KLF9, CST7, STAT3, CEBPD, MAP3K8, S100A9, S1PR4, ST6GAL1, U2AF1, NT5C, DUSP2, SELL, ODC1, HLA-DRB5, PTGDR, EFHD2, TMEM175, RAB24, ANKRD36B, CIRBP, HSPA1A, MLLT3, NCBP2AS2, UBE2J1, VAMP2, NFKBIA, PNRC1, PILRB, MAL, MIF4GD, KLF6, H4C3, GZMB, BAX, PNN, LAP3, BHLHE40, IMMP2L, PPIL4, PGGHG, RPL4, RPL21, GIMAP4, TOX4, BCL11B, TENT5C, IFRD1, PNP, KBTBD2, SF1, TGFBR1, UXS1, DUSP1, OOEP, DOCK11, ERCC1, BTG2, IDS

Column: 42003_2026_9615_MOESM4_ESM.xlsx-Supplementary_Figure_25-Unnamed_1
Genes (194): RDH11, DCP1A, COL5A2, PARVB, GATA6, TCERG1L, DYM, NR4A3, PER1, KATNA1, DNAJB1, P2RX7, SGCD, ARCN1, TMEM121, CTNS, PDE4A, DUSP1, CMIP, IKZF5, XIAP, CSNK1D, NXT1, TUT1, AMDHD2, ZNF831, SNRNP25, DUSP2, DTD2, ZNF555, AGFG2, ZNF133, RPL22L1, TSLIG3A, ZNF674, SLC38A9, PIBF1, GLA, WDR81, DDX60, ZNF26, CBR4, TCEAL3, MAP3K6, ZC3H18, CHMP1B, COQ10A, FOS, TCEANC2, METRNL, CLK3, TLE4, ITM2C, PEMT, REDIC1, FBXO4, CAPG, RNF44, SLC4A4, ELL2, CYP2F1, ZBTB7B, GPSM1, PNP, FXYD2, TWF1, NR4A2, ZFP36, ZFAND2A, BCL6, GFPT1, GCSH, ZNF222, AGAP4, SERTAD1, TNFAIP3, SLC35F2, DEF8, MYO5A, RAP2B, TET3, NFE2L2, AP3M2, CROCC, TNPO1, PPP1R15A, ENC1, CADM1, KMT2D, NFAT5, TMED7, CDYL2, SLC35A5, RIN2, CREM, ESRRB, HAVCR2, RECK, PANK3, TMUB2, GSTO2, CH25H, CTNND2, CDKL2, TMEM41B, DMC1, WNT5B, XRCC3, PFKFB3, HACD1, ATG2A, CCR6, EID2B, ZNF260, UBXN7, BTBD10, SLC25A28, H2AC15, USP36, SNIP1, NDUFAF1, COQ10B, KCNA3, SOCS3, LMNB1, SH3BGRL2, RGS1, ZNF12, PTPRM, SYNM, PRKACA, GCDH, PRC1, PHLDA1, USP54, GBA1, NEDD4, IL21R, NDC1, SLC4A10, ATAD3A, JUND, CEP43, H2AC17, DPP4, IER5, TSC1, MAN1A2, RGS6, PLAA, NEK6, ZNF331, SGPL1, GMPPA, ISOC1, RBM12, MAP3K8, SF1, CORO7, MADD, TSHZ1, CSRNP1, SLC25A1, WRN, DIP2C, VARS1, TPGS1, DPY19L1, MLKL, RFX3, UCHL5, PARL, ODAD1, JUNB, ODF2L, MTPAP, PYM1, CEP89, LACTB, RGS2, ERCC1, RIC8B, MAN2A1, ST8SIA6, ZDHHC24, ZNF691, DFFA, OGT, PELI1, YTHDF3, EMC2, C5orf63, RPH3AL, AGAP1

Column: 42003_2026_9615_MOESM4_ESM.xlsx-Supplementary_Figure_25-Unnamed_2
Genes (1478): MFNG, FAM171A2, AP2M1, EMD, RPL21, MTMR8, KCNK12, HMG20B, RPS24, MEA1, RPP14, TOMM20, AVPI1, RPL6, SLC71A1, NDUFV1, H3C4, PNRC1, IPO5, ZBTB11, COX5A, RNPS1, TBCC, PPP1CC, SUPT6H, PIK3R1, CCL3, RPL36AL, RBM14, PPP1R2, MAP3K8, C1orf52, PPP1R9A, PEF1, TRIM39, JUN, ZNF644, RNASEH1, TMEM107, FGFRL1, TUBA1A, CLTB, SIVA1, INO80, HMGXB4, XK, PNN, CENPC, ARHGAP4, NFKBIE, TMEM115, ENSA, THOC6, TMEM109, PANK3, TP53BP1, H1-2, MEGF8, CCNH, TPR, RBM39, ASB6, RGS14, SAMD8, RAB5A, SEC61G, SH3GL1, CITED2, TOMM7, DYNLL2, PSMB7, UCKL1, UBA52, CCND3, RPRD1A, TCTA, FKBP1A, FAAP20, ATXN2L, PITHD1, UBE2B, RPL4, REXO1, CUL4A, WSB1, COQ10B, SERBP1, HNRNPM, ACSF3, PLEKHM2, UFC1, METTL16, ARHGDIA, HECW2, WHAMM, SLC39A6, CDC42, IRF2BP2, SPRY1, REPIN1, SRRM2, PABPC4, FBXO33, TPX2, ARL4C, CAND1, H2AX, BTRC, RSL24D1, LRRC59, RNF32, DAZAP1, DCTD, CAGE1, SLC39A13, ZNF623, MAMDC2, FBRS, KBTBD2, PLAA, YBX3, ARHGAP9, C12orf57, C11orf71, CTSZ, ARCN1, PKD1, TIMM13, GPCPD1, FAM3A, UBB, PAWR, ACAP3, FOXO4, GLB1L2, PRPS1, PSMB1, CIRBP, EPN1, IDS, DNAJB9, PHF20, ZNF460, GMEB2, MCRIP1, DHX40, PPP1R10, WIPI2, ABHD14B, ADGRE5, TMEM263, SSR4, FAM117A, DNAJA1, CCDC57, STK17B, DARS1, CD55, NPM1, DNAJC9, TTC3, CSRP1, DENND5A, KLHL18, TMEM219, MARK3, APH1A, PGK1, NDUFS8, CSNK1G2, CALM1, MTMR12, SMIM19, OTUD7B, FOXJ3, PRLR, MRPL44, DYNLT1, AHCTF1, RSBN1, DYNC2LI1, DUSP1, SLC35D2, BORCS5, MTRF1L, CTNNA3, PPP2R1A, SERTAD1, NDUFA10, ACO2, ARL5B, SYNM, HIGD2A, EIF4B, AURKAIP1, OMD, ACTR1B, SLFN11, TMUB1, INO80E, CBLL1, ETFB, IL1R1, FDFT1, CXCR4, PBX1, IER2, IRAK1, GNAI2, CRTC3, KIDINS220, MDH2, CAMKK2, PATZ1, SYNJ2, ZP1, HOOK2, PDCD4, SUMO3, ORAI1, KLF9, IQCB1, NME1, SNRPD2, RUBCN, RAP2C, SPR, ILKAP, KDM6B, DLGAP3, LDHA, H2AJ, ASXL1, ARGLU1, CYFIP2, SYTL3, FBF1, ZMIZ1, ABHD15, TMEM147, CD82, JAK3, HINT1, TRAP1, ANKRD24, PPP1R12C, BHLHE40, RPS15, UBE2S, KIF19, ANXA11, CIMAP2, LIMD2, TAF10, ATP11B, NAP1L5, DSE, MAP1LC3A, CYP51A1, PIK3CA, TRADD, ZNF92, NASP, MEPCE, RHOB, MDH1, ANKRD39, PBXIP1, JMJD8, POLR2J, CST3, ANAPC16, FTH1, ANKEF1, TMF1, UBXN1, TSPO, USP36, DBF4, CDADC1, RPL5, SUCO, IGSF8, RBSN, RASAL3, ZNF211, CEBPB, ITPRIP, SNIP1, MORF4L1, HSP90AA1, INPPL1, CR1L, NFKBIA, PABPC1, PSMD6, SNX7, EMC7, RPL27A, GTF3C5, SIK3, FNBP1, ATG2A, VAMP1, PLEKHA7, ARHGDIB, DDHD2, RABGEF1, NDEL1, CREB1, ERF, KLF16, CCNG1, POLR2C, MRPL50, DYNLRB1, HAPSTR1, EHD4, ATP8A1, ZNF180, ZNF250, TRA2B, APRT, CEP164, EXOSC6, EIF5A, RNF115, ANKRD37, BAIAP2L1, TBCA, CPSF1, MAP1LC3B, GCLC, KLHL25, OTUD4, TIMP2, HNRNPUL1, NDUFB10, CCDC124, ANP32B, MED10, ZMYM3, UQCRFS1, HECA, MON2, RPS23, TMBIM6, SHMT2, CCNT1, BCL7B, NXF1, CACNB2, ZNF202, IRF2BPL, PARG, UXT, SRRM1, USP38, RPS25, U2AF1, RPL8, ZC3H12D, MAGOH, SPECC1, CDK17, SLC38A2, H4C16, SCOC, CD5, ZNF428, OSR2, GADD45A, IFT46, CATSPER2, UBE2M, DRAXIN, SF3B5, KXD1, GTF2B, NFATC1, BLZF1, SEC62, KRT10, CUTA, JDP2, ZBED4, CHCHD5, SPTY2D1, EEF1A1, SLC2A3, CYSLTR2, CMTM7, SRPRA, ANKLE2, PPP1R15A, PARL, AP3S1, TXLNG, SAE1, GNGT2, ZNF770, TRAPPC6A, SDCBP, ADAMTSL4, SYDE2, PELI1, KPNA2, PFAS, ARRDC2, RPAP3, FAM177A1, APOO, DIMT1, HNRNPH3, AREG, ATF3, E4F1, POLR1G, BCL6, PPP6R1, HIPK1, PNO1, LYZ, DTD1, COX4I1, CD44, SYNGR2, RPL24, TPP2, AP4S1, KIF9, DBNDD2, GRK2, TAF7, MTMR6, DNAJC2, KLF6, GABARAPL1, HAUS3, AURKB, DDX50, FAM76B, SLC2A4RG, TBC1D12, MAST3, RABL2B, RPL41, DYNLT2, EIF1, NAA25, EWSR1, SRSF5, VAMP5, SIGLEC10, C16orf95, SREBF2, CCNI, AKT1S1, ZNF496, RNASEK, GPS2, RPS16, EMP1, SARAF, HSP90B1, IFRD1, ABCF2, IGBP1, BNIP2, ILF3, SLC39A3, TGFB1, TIMM10, TLE4, NR4A2, RDH13, MRPL28, GPI, RPLP2, NFIC, INTS6, CORO7, WTAP, PCGF5, LAPTM4A, RAB11A, MYL12A, SRSF2, PRDM2, SLC25A3, NAB2, ATP6V0C, RPS6KA5, IDH3B, PTGER4, ZNF566, NDUFB11, LRPPRC, DPH3, SRSF7, C6orf47, RPL9, BRD9, PTS, SPAG9, RPL35, CCDC88B, LAT, GPSM3, ARL2BP, RPS17, RELL1, SPON2, CDC37, EOLA2, RECK, PYGM, RSF1, IFNG, ENO1, RGP1, CTPS1, TRMT1, MYNN, RANBP6, MORF4L2, NUDT4, CPVL, IER5, GPX4, ZC3H15, PSEN2, NOC2L, DDOST, SDCBP2, ZNF326, PTMA, TIMMDC1, CHD1, TSPYL1, NIPSNAP1, TPM3, TOB1, NDFIP1, SURF4, TMEM238, MCL1, MIS12, EPS8L1, SLC3A2, ARL6IP4, PHF1, DDX3X, ERAP1, ZBTB42, TMEM141, ARMCX6, AK9, RPS9, YES1, CDCP1, ICE2, SLC25A36, KDM2A, RPL14, ANXA2, LYPLA2, MAPRE2, TTC27, H4C8, ZDHHC24, POPDC2, ITM2C, SPRYD3, CAPN14, RTKN, RASA3, THOC1, EIF3L, MIDN, POM121, PELP1, LCP1, DUSP2, CDV3, VDAC2, ACAA1, RASA1, NIPAL2, TMC6, FLYWCH1, SNX19, YIPF2, COX6C, ETF1, FBL, PACS2, YBEY, PRMT3, H1-10, EMC10, ZNF689, RAP2B, ZFC3H1, LSP1, CDC42SE2, RPL26, COMMD8, ARF6, FBXO34, HNRNPA0, FUNDC2, CUL3, ZNF780A, CCNL1, MTCH1, PMAIP1, LONRF1, EIF1B, ANXA7, RGS1, LOXL2, GTF2H1, UBAP1, KLC4, PPM1D, BRIP1, CPSF6, BORCS8, FAM204A, H1-4, RPS4X, HERC1, IGF2BP3, RBM17, MRPL48, PSMB5, SNRNP200, STX5, RCN2, ZBTB21, NUCLEOLIN, RNF125, UBE2D2, SSBP1, DHPS, HSPA5, HNRNPA3, PRKX, JUND, USP22, GNAI3, RAB7A, STAT1, RPS19, GUK1, COQ7, SP2, DNAJC21, DNAJA2, ARF4, CLIC2, AP3M2, RPS27A, TNFAIP3, SMARCA5, EIF3G, TMEM50A, KHSRP, CREM, FAM53C, FTSJ3, RFX3, ITPKA, LZIC, PLSCR3, MYLIP, LIME1, ARHGEF1, PPP1CB, GSPT1, PAK2, RELT, SKIC2, HSPA9, DXO, CHMP1B, BTG1, TOMM6, RPN1, NGLY1, UGGT1, DBNL, TKT, CYCS, SIPA1, PRDX6, OTUD5, PRDM5, HSP90AB1, KCNA3, RLIM, BRD7, GRB2, RBM38, GID8, TMEM167B, ESAM, NFKB1, SDE2, JTB, IRF4, PSMD7, DDX47, FLOT2, YBX1, NACA, OSER1, PRPF18, SIRT2, CRELD2, COX8A, ALKBH7, YME1L1, EEF1G, ZNF845, HNRNPH1, STK11IP, SFSWAP, SDHB, PRR7, SF3B1, SEC14L1, CBX4, AHR, PSME4, EIF4A2, ZNF2, CENPV, RPL22L1, LETM2, COPS6, RPL15, USPL1, SMARCD1, CALCRL, PPM1N, TDP2, CHCHD2, AMD1, ZFAND5, ADIPOR1, FAM131A, RELB, DCTN4, PFDN5, SLC2A6, TENM4, CFAP251, HM13, BIN3, PSMF1, DDX21, CHAF1B, DBNDD1, RLF, BLVRB, TOPORS, RNF103, FRMD4B, SH3GLB2, RPS12, CD69, MRPL54, CD6, PRR13, B3GALT6, VPS37B, GLS, SF1, SH3BP1, HIF1A, GLA, RAB5C, SNRPN, PGPEP1, DNASE1L1, COPS8, SLC22A5, BCAS2, ATP1B3, HDGF, CCDC59, RPL13, PPP1CA, RPRM, CEP19, FTL, FOXP3, NUDC, TRAF4, DEGS1, CCDC85B, KNTC1, NXT1, BTF3, H3-3B, LRCH4, NUDT15, VMP1, MAST2, SAT1, ZNF581, MAPKAPK5, MPZL3, RSRP1, RXRB, WDR26, JUNB, RANBP2, SLC15A4, ANKRD13A, MAFF, RBM3, PHOSPHO2, MYADM, GFPT2, DLC1, SAFB, AZIN2, CROCC, CNN2, RRM2B, TOP1, ANGPTL6, SLC26A1, MLF1, ALYREF, FAAP100, ARPC1B, LYSMD1, NDUFB8, HNRNPL, ITPR1, TAP2, CDC14A, CRY1, PGCKA1, HK3, NUCB1, EZR, UPF1, CA5B, RPS3A, FAHD1, ANP32E, RAB39A, LCK, CLPTM1, RRP1B, PIM1, PABPC1L, DUSP5, TTC19, RPL29, GPRASP2, SPICE1, WBP2, SAP18, PRRG2, GSK3A, HSPA13, RPL19, CLPP, NEK8, LATS1, FAM81A, GPR183, NR4A1, PIH1D1, PRRC2C, N4BP2L1, NUDT16L1, LEPROTL1, ZNF628, COX19, STARD7, DENND4A, GSDMD, PPDPF, HSF1, EPC1, DCBLD2, DAZAP2, PDE4D, UQCRQ, ATRAID, IRS2, GRAMD1C, H1-3, RPLP1, PHC2, LRRFIP1, CMTR1, PAIP2, IRF1, NECAP2, GRIK4, LAMTOR1, RHOH, DESI1, TMEM106C, XRCC3, DNLZ, PAQR3, NFKB2, PCIF1, TCOF1, PABPN1, NFE2L2, ITGB5, R3HDM4, RPL30, UBA1, CYLD, CYB5R1, HADHA, RBM10, TUBA1B, RPL35A, NRBP1, DYNC1H1, ARID4B, NPC2, RWDD3, PLK3, PPP1R14B, TAF9, BTG3, CALR, BAZ1A, ERGIC3, STAT3, ABHD17A, PRKG1, RPS18, TOE1, ITGB3, LGR4, ZNF749, CASK, SLC7A1, MRPL35, GNAS, KCNN3, RMI2, KCTD6, DNM2, MED20, MINK1, NR2C1, RPL28, NUP98, GNG2, CDKL3, GYPC, SOD2, YRDC, ZFP36, HPCAL4, RNMT, RGPD3, C9orf78, SLC45A4, FNBP4, LSM7, TATDN2, CDCA8, PIP4K2B, NUDT6, PRELID3A, FUBP1, ZBTB3, SPTAN1, PDIA3, RIC8A, MGAT4A, EEPD1, RWDD1, DRC8, ANXA1, HERPUD1, HSPB1, DPPA4, KDELR1, TEX14, PHPT1, RPS8, ATL2, CFL2, EFHD2, CAMLG, OST4, NAE1, RPS13, NPEPPS, CDK16, CDC25B, MTFP1, H2AZ2, ELK1, EIF4G2, PKN1, MIF, CNOT2, XRCC6, CABIN1, JRKL, SSR2, MRPL45, ZNF331, RING1, IGSF9B, ISM1, HNRNPDL, DLG4, RPLP0, DDX6, KLHL28, RPS14, MYEF2, ANTXR1, CTDNEP1, PLEC, MORC4, NFYA, LRTM3, TPT1, XYLT2, GPRIN3, FOS, UBE2Q1, EGLN3, FIS1, PLA2G6, NFKBIZ, CHCHD3, DACT1, WDR12, PRDX2, VPS13D, ATF6B, SIAH2, UBA2, CDK11A, PHTF2, IFRD2, SEC31A, VPS51, DCP1A, DENND2A, SLC40A1, RPL10A, DHX9, TRAF3, GABARAP, GADD45G, G3BP2, CCT7, TNFRSF13C, SOCS3, TRABD, RPIA, NR1D2, EIF3K, SNAPC1, TRIM35, RNF139, GLRX5, AGAP9, NOXA1, SF3A1, ATP6V0E1, RBMX, TIPARP, VAPA, GNL1, MYO16, GRK5, WDR1, CNPPD1, ING3, SBDS, NSMF, ELOVL5, SMPD2, GATA6, AUP1, NSMCE3, LAMP1, CNOT8, GRK6, NFIL3, ATP1A1, TAGLN2, FLNA, SFPQ, FBXO7, SYAP1, PAK1IP1, RPS19BP1, PRDM15, ACAT2, RUNX3, SKP1, PTCH2, SLC25A39, PRNP, BRF1, PHF12, ZBTB10, ARIH1, EIF2D, RGS2, ACTB, TRAPPC2L, LMNB1, CDKN2D, CD59, SRSF10, SCFD1, GPAT4, RHOF, MAP7D1, FASTKD2, LYST, CYP4F3, LPAR2, ENTREP2, RPL3, FAM20A, PTGES2, AP2A2, MRPS16, ELL2, DNPEP, GNB5, LDB2, C5orf58, ZNF639, RPSA, HSPE1, CLMB, TUBB4B, NAGS, HACL2, HERPUD2, RYR1, USP31, METTL9, RAPH1, SF3A2, LDHB, NONO, KBTBD4, CD3E, RAB1B, SYT5, PRPF8, UBC, RBM15B, PPP1R15B, DDX5, RPL10, NOB1, ACIN1, BCL9, PIGG, KCNIP2, BLOC1S6, POLR2A, TERF2IP, PPM1B, KLF3, DDX24, ANKRD6, RACK1, RPL18A, FXYD5, NFKBIB, ZNF10, RPL27, DUS3L, FXR2, ACAP1, IDI1, PPP1R16B, SPINT1, GALNT13, ZBTB1, BTG2, NKX3-1, RPS27, TMSB10, GDI1, MEI4, VAMP2, RPL18, MAN2B2, MPHOSPH6, NAPA, RAB2A, IKZF5, TPM4, YARS1, EXOC6B, TP53BP2, CREBBP, PLXNA2, AR, CFAP20, POMC, BZW1, NUTF2, SIRPA, RRP12, TSC22D3, TM9SF3, AP1M1, RPS2, PIM3, TMEM259, STEAP4, MVP, ERCC1, CLINT1, RSL1D1, RALGAPA1, SNX30, CAND2, PPME1, MCM6, MAN2A1, BRD2, AFG2B, ZNF19, TUBB, PARVG, TMED10, B2M, CHN1, PTDSS1, NDUFA13, HAPLN3, RANGAP1, COX5B, PPP2CA, WDR45B, ABCC4, SPOP, RPS6, MAPRE1, RPS7, PSMG3, CIB1, RUSC1, THEM6, EIF2S3, ZBTB22, P2RX5, ZNF257, PCNP, HTRA2, RPL32, TBX1, SHARPIN, DEDD2, VCAM1, MYH3, SPACA9, CCRL2, YPEL5, ZC3H18, SHISA5, ISCA1, AGO2, ATG13, WDR74, TSPYL2, MLF2, RASSF5, CSRNP1, RPS15A, GCH1, TIMM17A, ZNF487, EHD1, LAP3, FLOT1, TTC33, NAF1, PSD4, RB1, RPL31, LAPTM5, SLC36A4, B4GALT1, CPED1, GADD45B, TICAM1, NME2, BCLAF1, GTF3A, RPL7A, JOSD1, MAZ, TIA1, EIF4H, GTF2IRD2, CCDC50, H2AC25, PLA2G4C, RBM7, SMDT1, FAU, ZC3HAV1, LAMTOR4, SOCS4, IDH3G, SMAP2, PTGR3, EML4, CDK6, SKIL, CRTAM, TUBB2A, ALG10, SLC44A2, COTL1, ALKBH5, ALDOA, SERTAD3, PLEKHJ1, CRY2, ADSL, ODC1, KAT6B, RPL23, UTP15, SLC24A2, LMBRD1, TAF9B, EEF1D, ARIH2, FKBP4, FMO4, RASSF2, PIP4K2C, MYDGF, ULK3, BORCS7, SRGN, RGPD8, CNST, WDR3, RAB1A, SMARCC1, ZC3H12A, SUZ12, EEF1B2, CAPZB, TRA2A, TACR1, TOM1, ZNF394, ZNF621, WHRN, KIF20B, DNAH8, ARL4A, NR1H2, NOP58, CUEDC2, UBALD2, USP12, PCNX4, BIN1, GPD1L, DNAJB1, COX6B1, RNF126, CD83, PNPLA2, HHEX, RAC2, DDT, IFFO2, CORO1B, KCMF1, MAFB, CYBA, SLC39A9, STT3B, PKIB, ZFP36L2, PSMG4, COX7A2, POLR2E, SCARB1, SAP30BP, CHMP3, PBX4, HNRNPH2, MALT1, MZT1, SLCO5A1, ALAS1, FOSB, PHB2, CH25H, SRGAP1, POFUT2, ZYX, CHST7, SCYL1, DTX3, MARCKSL1, CD93, PDCL3, SNU13, SERP1, TSPAN3, ENTREP3, ST13, SLC38A1, ATF5, ENY2, SSU72, CNOT6L, AFF4, TEX261, CEACAM1, MAPK1IP1L, IL2, KLHDC7B, MXI1, ARF1, TOMM22, SNRPD1, ASPSCR1, PER1, LMNA, HMBS, DIABLO, TXNDC16, XRRA1, EIF5A2, PDE4B, TUFM, STRAP, NELFB, STAT4, RBBP6, ZAP70, CAPZA2, ISY1, YWHAZ, MPC2, CLK1, AGBL2, REL, RPS26, RPL23A, RNF138, RGS20, SMCHD1, RPL36, SAFB2
